Paper: PMC7562909
Source: Rummagene, which extracts columns of genes from supplementary tables. Genes are given as human symbols even where the study used another organism, and not in the table's order.

Column: 41598_2020_74657_MOESM2_ESM.docx-1-Gene
Caption: both the univariable and multivariable MR showed results consistent with primary results (Supplement Tables **S2**)  Supplementary Information 2
Genes (30): KCTD13, SIX6, PRKD1, FGF21, CYP2A6, PKHD1, AHR, MLLT10, CYP1A1, PLCL1, RARB, BDNF, ABHD12B, MLXIPL, NRXN3, MLIP, DCDC1, FTO, PTGDR, DCTPP1, CHST10, BRINP1, SCN2A, GCKR, LRRN2, XPO1, CABCOCO1, HTR4, NEGR1, ADH1B
